Paper: PMC6592777 (part 1 of 13)
Gene lists read by software from the paper's tables and supplementary files (Rummagene). Names were converted to human gene symbols, whatever the organism studied; row order is not kept.

Column: NIHMS1525330-supplement-Dataset_3.xlsx-Clone_6_vs_17-Symbol
Caption: clones (DCAF16−/−) compared to three wild type DCAF16 clones (DCAF16+/+) (Supplementary Fig. 6a-c and **Supplementary Dataset 3**)
Genes (1133): AATF, ABCB5, ABCC3, ABCF1, ABT1, ACAP2, ACAT1, ACBD3, ACIN1, ACLY, ACOX3, ACTA1, ACTA2, ACTB, ACTBL2, ADAMTSL3, ADAR, ADH4, AGO4, AGTPBP1, AHCYL2, AIFM1, AIMP1, AKAP9, ALB, ALCAM, ALDH18A1, ALDH2, ALYREF, AMOT, ANAPC1, ANAPC4, ANAPC7, ANKHD1, ANKRD17, ANKRD28, ANKRD52, ANKS1B, AP2A1, AP2A2, AP3B1, AP3D1, AP3M1, APC, APLP2, APOBEC3C, ARAP2, ARGLU1, ARHGEF1, ARHGEF2, ARHGEF37, ARHGEF40, ARID4B, ARK2N, ARRB2, ARV1, ASCC3, ASPH, ATAD3A, ATE1, ATP10B, ATP5F1B, ATP6V1A, ATP6V1B2, ATP6V1E1, ATP6V1G1, ATRX, ATXN2, ATXN2L, AURKB, BACH2, BAG2, BCAS2, BCLAF1, BDP1, BICD2, BIRC6, BLM, BLMH, BLTP3A, BMAL1, BMS1, BOLA2B, BOP1, BRIX1, BRMS1L, BTF3, BUD31, BYSL, C18orf21, C1QBP, C1orf35, C1orf52, C8orf33, CAD, CAMSAP3, CAPRIN1, CAPZA1, CAPZA2, CAPZB, CARD11, CARS1, CASP12, CBLL1, CBX3, CCAR2, CCDC137, CCDC8, CCDC86, CCT2, CCT4, CCT5, CCT6A, CCT8, CD2BP2, CDC20, CDC27, CDC42BPA, CDC5L, CDC73, CDK12, CDK13, CDK4, CDK9, CDKN2A, CDSN, CEBPZ, CELSR3, CEP170, CEP250, CFAP20, CGGBP1, CHD3, CHD4, CHD8, CHERP, CHLSN, CHTOP, CIC, CKAP5, CLNS1A, CLSPN, CMAS, CMSS1, CNBP, COIL, COL3A1, COL4A1, COPA, CORO1C, CPNE3, CRYBG3, CSDE1, CSNK1A1, CSNK1E, CSNK2A1, CSNK2A2, CSNK2B, CTDP1, CTNNB1, CTNND1, CTTN, CTTNBP2NL, CUL7, CXXC1, DARS1, DAXX, DBN1, DBR1, DCAF16, DCLRE1A, DCTN1, DDA1, DDB1, DDX10, DDX17, DDX18, DDX20, DDX21, DDX23, DDX24, DDX27, DDX28, DDX31, DDX39B, DDX3X, DDX3Y, DDX41, DDX47, DDX49, DDX5, DDX50, DDX51, DDX52, DDX54, DDX55, DDX56, DEK, DGCR8, DHX15, DHX29, DHX30, DHX36, DHX37, DHX40, DHX57, DHX9, DIMT1, DKC1, DMD, DMXL1, DNAH1, DNAJA1, DNAJC2, DNAJC21, DNAJC7, DNMT1, DOCK7, DOK7, DPY30, DPYSL3, DRG1, DROSHA, DSC1, DSG1, DSN1, DSP, DTL, DVL2, DYNLL1, EAF1, EBNA1BP2, ECD, EED, EEF1A1, EEF1B2, EEF1D, EEF1G, EFTUD2, EGFR, EIF2AK1, EIF2B4, EIF2S2, EIF2S3, EIF3B, EIF3F, EIF3G, EIF4A1, EIF4B, EIF4G1, EIF5B, EIF6, ELAC2, ELAVL1, ELOB, EMD, EML4, EML5, ENPP3, EPB41L3, EPB41L5, EPRS1, EPS15L1, ERCC6, ERH, EWSR1, EXOSC1, EXOSC10, EXOSC3, EXOSC4, EXOSC6, EXOSC9, FABP5, FAM117B, FAM120A, FAM133A, FAM133B, FAM78A, FARSA, FARSB, FASN, FAU, FBL, FBLN1, FBN2, FBXO34, FGFR1, FIP1L1, FKBP10, FKBP1A, FKBP1B, FKBP1C, FLG2, FLNA, FLNB, FLNC, FN1, FOXK2, FRG1, FTSJ3, FUS, FXR1, G3BP1, G3BP2, GAPDH, GAPVD1, GAR1, GART, GATAD2A, GATAD2B, GATD3, GEMIN4, GEMIN5, GEMIN8, GHDC, GIGYF2, GLIPR2, GLYR1, GNL2, GNL3, GNL3L, GOLGA2, GOPC, GORASP2, GOT2, GPANK1, GPATCH1, GPATCH4, GPX4, GRAMD1A, GRIN3A, GRSF1, GRWD1, GSPT1, GTF2H2C_2, GTF2H4, GTF2I, GTF3C1, GTF3C2, GTF3C3, GTF3C5, GTPBP1, GTPBP4, H1-0, H1-1, H1-10, H1-2, H1-4, H1-6, H2AC1, H2AC17, H2AC20, H2AC21, H2AJ, H2AX, H2AZ1, H2AZ2, H2BC12L, H2BC14, H2BC18, H3-3B, H3-4, H3C12, H4C16, HACD3, HADHB, HBG1, HCFC1, HDAC1, HDAC2, HDLBP, HECTD1, HERC2, HERC5, HEXIM1, HIRIP3, HMGA2, HMX3, HNRNPA0, HNRNPA1, HNRNPA1L2, HNRNPA2B1, HNRNPA3, HNRNPAB, HNRNPC, HNRNPD, HNRNPDL, HNRNPF, HNRNPH1, HNRNPH2, HNRNPH3, HNRNPK, HNRNPL, HNRNPM, HNRNPR, HNRNPU, HNRNPUL1, HNRNPUL2, HP1BP3, HR, HRNR, HSP90AA1, HSP90AB1, HSPA1B, HSPA1L, HSPA4, HSPA5, HSPA6, HSPA8, HSPA9, HSPD1, HSPH1, HTATSF1, HUWE1, IARS1, IBTK, IGF2BP1, IGF2BP2, IGF2BP3, IL1R1, ILF2, ILF3, IPO4, IPO8, IRS1, IRS4, ISY1, IVNS1ABP, IWS1, JAK1, JMJD6, JUN, JUP, KARS1, KCTD17, KCTD2, KCTD5, KDM1A, KDM4A, KDM4E, KHDRBS1, KIAA0586, KIAA1549L, KIF11, KIF14, KIF1A, KIF2A, KIF2B, KIF2C, KIF4A, KIFC1, KLF3, KNOP1, KPNA2, KPNB1, KPRP, KRI1, KRT1, KRT10, KRT14, KRT16, KRT17, KRT18, KRT19, KRT2, KRT26, KRT3, KRT4, KRT5, KRT6A, KRT78, KRT79, KRT8, KRT9, LAP3, LARP1, LARP4, LARP7, LBR, LEMD3, LIMA1, LIMD1, LLGL1, LLPH, LPIN1, LRCH2, LRRC59, LRRFIP1, LSM14A, LTV1, LUC7L, LUC7L2, LUC7L3, LUZP1, LYAR, MACF1, MACROH2A1, MAGED1, MAGED2, MAP1B, MAP3K4, MAP3K7, MAP4, MAP4K4, MAP7D1, MAP7D3, MAPKAPK2, MATR3, MBD3, MCCC2, MDM4, MDN1, MED4, MED9, MFAP1, MGA, MICU1, MICU2, MIF, MIS18A, MKI67, MORC3, MOV10, MPG, MRE11, MRM3, MRPL15, MRPL23, MRPL24, MRPL3, MRPL32, MRPL4, MRPL40, MRPL41, MRPL52, MRPS18A, MRPS18B, MRPS22, MRPS23, MRPS26, MRPS31, MRPS7, MSI2, MSL1, MTA1, MTA2, MTDH, MTHFD1L, MTMR1, MTOR, MTPAP, MTREX, MYBBP1A, MYCBP, MYCBP2, MYH10, MYH15, MYH9, MYL6, MYO1B, MYO1C, MYO1D, MYO6, MYOM2, NAA15, NAA35, NACA, NAF1, NAP1L1, NAP1L4, NAT10, NBN, NCAPD2, NCAPD3, NCOR1, NEFH, NEFM, NEK1, NEK9, NEMF, NFX1, NHP2, NIFK, NIPSNAP2, NISCH, NKAP, NKRF, NOC2L, NOC3L, NOL10, NOL6, NOL7, NOL9, NOLC1, NOM1, NONO, NOP14, NOP16, NOP2, NOP56, NOP58, NPM1, NPM3, NR4A1, NRDC, NSA2, NSRP1, NSUN2, NSUN5, NT5C2, NT5DC2, NUAK2, NUCLEOLIN, NUP155, NUP214, NUP50, NUSAP1, NXN, OBSCN, OBSL1, OGFR, OGT, OSBPL3, OSBPL6, OTUD4, P4HB, PABIR2, PABPC1, PABPC3, PABPC4, PABPN1, PAF1, PALM3, PAPPA2, PARD3, PARD6B, PARP1, PATL1, PCBP1, PCBP2, PCLAF, PCM1, PDCD11, PDCD2L, PDE6A, PDIA3, PDIA4, PDIA5, PDIA6, PECR, PELP1, PER1, PES1, PFKFB3, PGAM5, PHAX, PHF5A, PHF6, PHF8, PHRF1, PI4KA, PIAS1, PIAS4, PIEZO1, PIH1D1, PIP5K1A, PKN2, PLCD3, PLEC, PLEKHG4, PLK1, PLRG1, PMPCB, PNN, PNO1, POF1B, POLA1, POLDIP3, POLR1A, POLR1B, POLR1E, POLR1G, POLR2A, POLR2B, POLR2E, POLRMT, POP1, POP4, POP7, PPAN, PPAN-P2RY11, PPFIA2, PPFIA4, PPFIBP1, PPIH, PPIL4, PPM1B, PPM1G, PPP1CB, PPP1R12A, PPP2CA, PPP2CB, PPP2R1A, PPP2R2A, PPP4R2, PPP6R1, PPP6R3, PQBP1, PRC1, PRDX1, PRDX2, PRDX4, PRKDC, PRMT1, PRMT5, PRP4K, PRPF19, PRPF3, PRPF31, PRPF4, PRPF40A, PRPF6, PRPF8, PRR15, PRRC2A, PRRC2B, PRRC2C, PRSS3, PSMA5, PSMC4, PSMD3, PTBP1, PTGES3, PTK2, PTOV1, PTPRS, PUF60, PUM2, PUM3, PURA, PURB, PWP1, PYM1, PZP, QPCT, RAD50, RAD54L2, RAE1, RAI1, RALY, RANBP2, RANBP9, RARS1, RBBP4, RBBP6, RBM10, RBM14, RBM17, RBM25, RBM28, RBM3, RBM33, RBM34, RBM39, RBM4, RBM4B, RBM5, RBM6, RBMX, RC3H1, RCC2, RECQL4, REPIN1, REXO4, RFC5, RIF1, RIMOC1, RIOK1, RIOK2, RNF112, RNF14, RNPS1, RPA1, RPA3, RPAP1, RPAP2, RPF2, RPL10, RPL10A, RPL11, RPL12, RPL13, RPL13A, RPL14, RPL15, RPL17, RPL18, RPL18A, RPL19, RPL21, RPL22, RPL23, RPL23A, RPL24, RPL26, RPL27, RPL27A, RPL28, RPL29, RPL3, RPL30, RPL31, RPL32, RPL34, RPL35, RPL35A, RPL36, RPL36AL, RPL37, RPL37A, RPL38, RPL39, RPL4, RPL5, RPL6, RPL7, RPL7A, RPL7L1, RPL8, RPLP0, RPLP1, RPLP2, RPP30, RPRD2, RPS10, RPS11, RPS12, RPS13, RPS14, RPS15, RPS15A, RPS16, RPS17, RPS18, RPS19, RPS2, RPS23, RPS24, RPS25, RPS27, RPS27A, RPS27L, RPS28, RPS29, RPS3, RPS3A, RPS4X, RPS5, RPS6, RPS7, RPS8, RPS9, RRBP1, RRP1, RRP12, RRP15, RRP1B, RRP8, RRS1, RSL1D1, RTCB, RTRAF, RUVBL1, RUVBL2, SAFB, SAFB2, SAP18, SAP30, SART1, SART3, SBF1, SCAF1, SCAF11, SDAD1, SEC16A, SEC63, SELENOH, SENP3, SERBP1, SETX, SF1, SF3A1, SF3A2, SF3B1, SF3B2, SF3B3, SF3B4, SF3B5, SF3B6, SFPQ, SFSWAP, SGCB, SHMT2, SIN3A, SIPA1L1, SIPA1L3, SIRT1, SKIC2, SLAIN1, SLAIN2, SLC25A1, SLC25A10, SLC25A3, SLC25A5, SLC25A6, SLC4A1AP, SLC9C1, SLIT2, SMARCA4, SMARCA5, SMARCC1, SMC3, SMC4, SMCHD1, SMN2, SMPDL3B, SMURF2, SNAPC2, SNRNP200, SNRNP40, SNRNP70, SNRPB, SNRPD1, SNRPD2, SNRPD3, SNRPG, SNRPN, SNU13, SNW1, SNX29, SNX8, SON, SP110, SPAG5, SPATA31D1, SPATS2L, SPIN1, SPINDOC, SPOUT1, SPRR1A, SPRR1B, SPTAN1, SPTBN1, SQSTM1, SRP14, SRP68, SRP9, SRPK1, SRRM1, SRRM2, SRSF1, SRSF10, SRSF2, SRSF3, SRSF4, SRSF5, SRSF6, SRSF7, SRSF9, SSB, SSBP1, STAU1, STAU2, STK38, STK38L, STRAP, STRBP, STRN4, STUB1, SUB1, SUGP2, SUPT4H1, SUPT5H, SURF6, SUZ12, SVIL, SYNCRIP, SYNE2, TAB1, TAB2, TAF2, TAF4, TARDBP, TASOR, TBC1D10B, TBC1D4, TBL2, TBL3, TCEAL1, TCF25, TCOF1, TCP1, TES, TET1, TET2, TET3, TEX11, TGM3, THAP11, THEMIS, THOC2, THRAP3, TIMM44, TINAG, TJAP1, TM4SF4, TMPO, TNRC6B, TOE1, TOP1, TOP2B, TP53, TPM1, TPM3, TPX2, TRA2A, TRA2B, TRIM25, TRIM28, TRIM37, TRIM56, TRIP12, TRIP6, TRIR, TRMT1, TRMT1L, TRRAP, TSLIG3A, TSR1, TSSC4, TTN, TUBA1A, TUBA4A, TUBB, TUBB4B, TUBB6, TUT7, TXN, TXNDC12, TXNDC5, TXNRD1, TXNRD3, TYSND1, U2AF1, U2AF2, U2SURP, UBA1, UBA52, UBE2O, UBR5, UGGT1, UHRF1, UPF3B, URB1, URI1, USP11, USP15, USP24, USP39, USP47, USP7, USP9X, UTP11, UTP14A, VARS1, VARS2, VIM, VPS13C, VRK2, WASHC2C, WDR12, WDR26, WDR3, WDR33, WDR36, WDR43, WDR5, WDR6, WDR70, WDR74, WDR77, WDR81, WDR91, WIZ, WTAP, WWC3, XRCC5, XRCC6, XRN2, YBX1, YBX3, YLPM1, YTHDC2, YTHDF2, YWHAB, YWHAE, YWHAG, YWHAQ, YWHAZ, ZC3H11A, ZC3H15, ZC3H18, ZC3H7B, ZC3H8, ZC3HAV1, ZCCHC3, ZCCHC8, ZCCHC9, ZFR, ZMYM2, ZMYM6, ZMYND8, ZNF217, ZNF318, ZNF346, ZNF428, ZNF461, ZNF48, ZNF592, ZNF629, ZNF724, ZNF768, ZRANB2

Column: NIHMS1525330-supplement-Dataset_3.xlsx-Clone_6_vs_18-Symbol
Caption: clones (DCAF16−/−) compared to three wild type DCAF16 clones (DCAF16+/+) (Supplementary Fig. 6a-c and **Supplementary Dataset 3**)
Genes (1459): AAR2, ABCF1, ACAT1, ACBD3, ACBD6, ACIN1, ACLY, ACTA1, ACTB, ACTBL2, ACTN2, ADAMTS18, ADAMTSL3, ADAR, AEBP2, AFF4, AFTPH, AGO2, AGO3, AGTPBP1, AHCYL1, AIFM1, AIMP1, AIMP2, AKAP11, AKAP8, AKAP8L, ALB, ALDH18A1, ALYREF, AMOT, ANAPC1, ANAPC2, ANAPC4, ANAPC7, ANK2, ANK3, ANKFY1, ANKHD1, ANKRD11, ANKRD17, ANKRD28, ANKRD52, ANKS1B, ANLN, AP2A1, AP3B1, AP3D1, AP3M1, APC, APOBEC3C, AQR, ARAP2, ARGLU1, ARHGAP29, ARHGAP33, ARHGAP40, ARHGEF2, ARHGEF37, ARID1A, ARID2, ARID4B, ARK2N, ARPC3, ARRB2, ASCC3, ATAD3A, ATAD3B, ATF1, ATP5F1B, ATP6V1A, ATP6V1B2, ATP6V1F, ATP6V1G1, ATRX, ATXN2, ATXN2L, AURKA, AURKB, B3GALT6, BACH2, BAG2, BAG6, BCAS2, BCLAF1, BCOR, BEND3, BIRC6, BLM, BLOC1S4, BLTP3A, BMS1, BOD1L1, BOLA2B, BOP1, BRCA1, BRD10, BRIX1, BRMS1L, BUB3, BUD13, BYSL, C12orf43, C18orf21, C1QBP, C1orf35, C1orf52, C8orf33, CAD, CALM3, CAMSAP2, CAMSAP3, CAPRIN1, CAPZA1, CAPZA2, CAPZB, CARD10, CARS1, CASC3, CASP12, CASP3, CBLL1, CBX3, CC2D1A, CCAR1, CCAR2, CCDC12, CCDC137, CCDC14, CCDC22, CCDC40, CCDC59, CCDC8, CCDC86, CCDC88C, CCNT1, CCP110, CCT2, CCT3, CCT4, CCT5, CCT6A, CCT8, CDC20, CDC27, CDC37, CDC5L, CDC73, CDCA8, CDH26, CDK11B, CDK12, CDK13, CDK9, CDKN2A, CEBPZ, CEP170, CEP78, CFAP20, CHAF1A, CHD1, CHD3, CHD4, CHD5, CHD8, CHD9, CHERP, CHLSN, CHTOP, CIAO1, CIAPIN1, CIC, CIRBP, CKAP2, CKAP5, CLASP1, CLASP2, CLASRP, CLNS1A, CLSPN, CMAS, CMSS1, CNBP, COG4, COIL, COL22A1, COL23A1, COL5A2, COPA, COPRS, CORO1C, CPAP, CPNE3, CPSF2, CPSF4, CREBBP, CRKL, CSDE1, CSMD2, CSNK1E, CSNK2A1, CSNK2A2, CSNK2B, CSTB, CTCF, CTNNA1, CTNNB1, CTNND1, CTPS1, CTR9, CTTN, CTTNBP2NL, CTU1, CUL7, CUX1, CXXC1, CYFIP1, CYFIP2, CYLC1, DARS1, DAXX, DBN1, DBNL, DBR1, DCAF16, DCAF7, DCAF8, DCD, DDA1, DDB1, DDX1, DDX10, DDX17, DDX18, DDX20, DDX21, DDX23, DDX24, DDX27, DDX28, DDX31, DDX39B, DDX3X, DDX41, DDX47, DDX49, DDX5, DDX50, DDX51, DDX52, DDX54, DDX55, DDX56, DDX6, DEK, DFFA, DGCR8, DHX15, DHX16, DHX30, DHX35, DHX36, DHX37, DHX38, DHX40, DHX57, DHX9, DICER1, DIDO1, DIMT1, DIP2A, DKC1, DLG5, DLGAP3, DNAH9, DNAI3, DNAJA1, DNAJA2, DNAJC10, DNAJC21, DNAJC7, DNMT1, DOCK10, DOCK4, DOCK7, DOK7, DOT1L, DPP6, DRG1, DROSHA, DSP, DST, DTL, DUS3L, DUSP11, DVL1, DVL2, DVL3, DYNC1I2, DYNLL1, E2F7, EAPP, EBNA1BP2, ECD, EED, EEF1A1, EEF1B2, EEF1D, EEF1G, EEF2, EFTUD2, EGFR, EIF2A, EIF2AK1, EIF2AK2, EIF2B4, EIF2S1, EIF2S2, EIF2S3, EIF3A, EIF3B, EIF3CL, EIF3D, EIF3E, EIF3G, EIF3I, EIF4A1, EIF4A3, EIF4B, EIF4G1, EIF5B, EIF6, ELAC2, ELAVL1, ELL, ELOA, ELOB, ELOC, EMD, EML4, EP300, EPB41L2, EPB41L3, EPRS1, ERCC2, ERCC3, ERCC5, ERCC6, ERH, ESF1, ESPL1, ESYT1, EWSR1, EXOSC1, EXOSC10, EXOSC2, EXOSC3, EXOSC4, EXOSC6, EXOSC9, EXT1, EZH2, FAF2, FAM111B, FAM117B, FAM120A, FAM133B, FAM32A, FARSB, FASN, FAT1, FAT2, FAU, FBL, FBXO34, FHL2, FHL3, FHOD1, FIP1L1, FKBP1A, FKBP1B, FKBP1C, FLACC1, FLG2, FLII, FLNA, FLNB, FMR1, FOXK2, FSIP2, FSTL5, FTSJ3, FUBP3, FUS, FXR1, FXR2, G3BP1, G3BP2, GAPVD1, GAR1, GATAD2A, GATAD2B, GATD3, GEMIN2, GEMIN4, GEMIN5, GEMIN6, GEMIN7, GEMIN8, GID8, GIGYF1, GIGYF2, GLIPR2, GNAS, GNL2, GNL3, GOLGA2, GOLGA3, GOPC, GPANK1, GPATCH11, GPATCH4, GPATCH8, GPBP1, GPX1, GPX4, GRAMD1A, GRN, GRSF1, GRWD1, GSPT1, GTF2H4, GTF2I, GTF3C1, GTF3C2, GTF3C3, GTF3C4, GTF3C5, GTPBP1, GTPBP2, GTPBP4, GTSE1, H1-1, H1-10, H1-2, H1-3, H1-4, H1-6, H2AC17, H2AC21, H2AJ, H2AZ1, H2AZ2, H2BC13, H2BC14, H2BC18, H3-3B, H4C16, HACD3, HADHB, HCFC1, HDAC1, HDAC2, HDLBP, HECTD1, HECTD4, HERC2, HERC5, HEXIM1, HIRIP3, HMGB1, HMX3, HNRNPA0, HNRNPA1, HNRNPA1L2, HNRNPA2B1, HNRNPA3, HNRNPAB, HNRNPC, HNRNPD, HNRNPDL, HNRNPF, HNRNPH1, HNRNPH2, HNRNPH3, HNRNPK, HNRNPL, HNRNPLL, HNRNPM, HNRNPR, HNRNPU, HNRNPUL1, HNRNPUL2, HOXA10, HP1BP3, HRNR, HSP90AA1, HSP90AB1, HSPA1B, HSPA1L, HSPA2, HSPA4, HSPA5, HSPA6, HSPA8, HSPA9, HSPD1, HSPH1, HTATSF1, HUWE1, IARS1, IFI16, IFNE, IGF2BP1, IGF2BP2, IGF2BP3, IK, ILF2, ILF3, INTS3, IPO4, IPO8, IRF2BPL, IRS4, ISY1, ITFG2, ITGB4, IVL, IVNS1ABP, IWS1, JAK1, JCAD, JMJD6, JUN, KANK1, KANK2, KARS1, KAT7, KBTBD7, KCTD17, KCTD2, KCTD5, KDM5C, KHDRBS1, KHSRP, KIAA0586, KIF11, KIF14, KIF1A, KIF23, KIF2A, KIF2B, KIF2C, KIF4A, KIF4B, KIF7, KIFC1, KIN, KNOP1, KNSTRN, KPNA2, KPNA3, KPNA4, KPNB1, KPRP, KRI1, KRR1, KRT1, KRT10, KRT14, KRT17, KRT18, KRT19, KRT2, KRT5, KRT6A, KRT78, KRT79, KRT8, KRT9, KRTAP5-9, KTN1, LACTB, LAP3, LARP1, LARP1B, LARP4, LARP7, LARS2, LAS1L, LBR, LCOR, LDHC, LEMD3, LENG8, LEO1, LIMA1, LIMD1, LIN28B, LLGL1, LLPH, LMNA, LRCH3, LRRC59, LRRFIP1, LRRIQ3, LSM14A, LTV1, LUC7L2, LUC7L3, LUZP1, LYAR, LZTS2, M1AP, MACF1, MACO1, MACROH2A1, MAGED2, MAP1B, MAP1S, MAP2, MAP3K3, MAP3K4, MAP3K7, MAP4, MAP4K4, MAP7, MAP7D1, MAPKAPK2, MARK3, MATN3, MATR3, MAZ, MBD3, MCCC2, MCF2L, MCM3, MCMBP, MDN1, MED1, MED14, MED15, MED4, MED9, MELK, MEPCE, MFAP1, MGA, MICU1, MIER1, MIS18BP1, MKI67, MLF2, MNAT1, MORC2, MORC3, MORF4L2, MOV10, MPHOSPH10, MPHOSPH6, MPLKIP, MRC1, MRE11, MRM3, MROH2B, MRPL12, MRPL15, MRPL17, MRPL2, MRPL24, MRPL3, MRPL32, MRPL4, MRPL40, MRPL41, MRPL46, MRPL52, MRPS18A, MRPS18B, MRPS2, MRPS22, MRPS26, MRPS27, MRPS28, MRPS31, MRPS34, MRPS5, MRPS7, MRPS9, MSL1, MTA1, MTA2, MTA3, MTCL1, MTDH, MTHFD1L, MTMR1, MTMR4, MTPAP, MTREX, MVP, MYBBP1A, MYCBP, MYCBP2, MYH10, MYH9, MYL12B, MYL6, MYO1B, MYO1C, MYO1D, MYO6, MYOM2, NAA10, NAA15, NAA35, NACA, NACA2, NAF1, NAP1L1, NASP, NAT10, NBN, NCAPD3, NCDN, NCOA5, NCOR1, NCOR2, NEDD4L, NEFM, NEK9, NEMF, NES, NEURL4, NFX1, NHP2, NIFK, NIPSNAP2, NISCH, NKAP, NKRF, NOB1, NOC2L, NOC3L, NOC4L, NOL6, NOL7, NOL8, NOL9, NOLC1, NONO, NOP10, NOP14, NOP16, NOP2, NOP53, NOP56, NOP58, NOSIP, NPM1, NPM3, NRDC, NSA2, NSD1, NSD2, NSRP1, NSUN2, NSUN5, NT5C2, NT5DC2, NTHL1, NUAK2, NUCLEOLIN, NUFIP2, NUMA1, NUP153, NUP155, NUP188, NUP214, NUP42, NUP50, NVL, NXN, OBI1, OBSL1, OGFR, OGT, OPA1, OSBPL6, OSBPL8, OTUD4, OTULIN, P4HB, PABPC1, PABPC1L2B, PABPC3, PABPC4, PABPN1, PAF1, PAK1IP1, PALM2AKAP2, PARG, PARN, PARP1, PARP2, PBK, PCBP1, PCBP2, PCDH17, PCF11, PCM1, PCMT1, PDCD11, PDCD2L, PDE12, PDIA3, PDIA4, PDIA5, PDIA6, PECR, PELP1, PER1, PES1, PFAS, PFDN2, PFKFB3, PGAM5, PHAX, PHF10, PHF14, PHF20L1, PHF3, PHF5A, PHF6, PHF8, PHKG2, PHLPP1, PHRF1, PIAS4, PIH1D1, PIK3R1, PIK3R3, PINX1, PIP4K2B, PIP5K1A, PITRM1, PKN2, PLCB3, PLCD3, PLEKHA5, PLEKHG3, PLK1, PLK4, PLRG1, PLS1, PLS3, PML, PMS2, PNN, PNO1, PNPLA6, PNPT1, POLDIP3, POLR1A, POLR1D, POLR1E, POLR1F, POLR1G, POLR2A, POLR2B, POLR2E, POLR2J, POLR3A, POLRMT, POP1, POP4, PPAN, PPAN-P2RY11, PPHLN1, PPIA, PPIE, PPIG, PPIH, PPIL4, PPM1B, PPM1G, PPP1CB, PPP1R10, PPP1R12A, PPP2CA, PPP2CB, PPP2R1A, PPP2R2A, PPP4C, PPP6R1, PPP6R3, PQBP1, PRC1, PRDX1, PRDX4, PRKDC, PRKRA, PRMT1, PRMT5, PRP4K, PRPF19, PRPF3, PRPF31, PRPF4, PRPF40A, PRPF6, PRPF8, PRR12, PRR14, PRRC2A, PRRC2B, PRRC2C, PRSS3, PSIP1, PSMA5, PSMA6, PSMC1, PSMC4, PSMD13, PSMD2, PTBP1, PTCD3, PTGES3, PTK2, PTOV1, PTPN13, PTPN5, PUF60, PUM3, PURA, PWP1, PYM1, QPCT, RABEP1, RACGAP1, RACK1, RAD50, RAD54L, RAD54L2, RAE1, RAI1, RALY, RAMAC, RANBP10, RANBP2, RANBP9, RANGAP1, RARS1, RB1, RB1CC1, RBAK, RBBP4, RBBP6, RBBP7, RBM10, RBM14, RBM17, RBM19, RBM23, RBM25, RBM27, RBM28, RBM3, RBM33, RBM34, RBM39, RBM4, RBM42, RBM5, RBM6, RBM7, RBM8A, RBMS1, RBMX, RCC2, RCL1, RCN2, RECQL, RECQL4, RELA, REPIN1, REXO4, RFC3, RFC5, RGPD6, RIF1, RING1, RIOK1, RIOK2, RIOX2, RIPK1, RMP64, RNF113A, RNF138, RNF2, RNF220, RNF40, RNH1, RNPS1, ROCK1, ROS1, RPA3, RPAP1, RPAP2, RPF1, RPF2, RPL10, RPL10A, RPL11, RPL12, RPL13, RPL13A, RPL14, RPL15, RPL17, RPL18, RPL18A, RPL19, RPL21, RPL22, RPL22L1, RPL23, RPL23A, RPL24, RPL26, RPL27, RPL27A, RPL28, RPL29, RPL3, RPL30, RPL31, RPL32, RPL34, RPL35, RPL35A, RPL36, RPL36AL, RPL37, RPL37A, RPL38, RPL39, RPL3L, RPL4, RPL5, RPL6, RPL7, RPL7A, RPL7L1, RPL8, RPLP0, RPLP1, RPLP2, RPP25L, RPP30, RPP40, RPS10, RPS11, RPS12, RPS13, RPS14, RPS15, RPS15A, RPS16, RPS17, RPS18, RPS19, RPS2, RPS20, RPS23, RPS24, RPS25, RPS27, RPS27A, RPS28, RPS29, RPS3, RPS3A, RPS4X, RPS5, RPS6, RPS7, RPS8, RPS9, RRBP1, RRM1, RRP1, RRP12, RRP15, RRP1B, RRS1, RSBN1L, RSL1D1, RTCB, RTRAF, RUVBL1, SAFB, SAFB2, SAGE1, SAP130, SAP30, SAP30L, SART1, SART3, SBF1, SBNO1, SCAF1, SCAF11, SCIN, SCRT2, SDAD1, SDE2, SDHA, SEC16A, SEC63, SELENOH, SEMA4C, SENP3, SERBP1, SET, SETD2, SETX, SF1, SF3A1, SF3A2, SF3A3, SF3B1, SF3B2, SF3B3, SF3B4, SF3B5, SF3B6, SFPQ, SFSWAP, SGPL1, SH3RF2, SIN3A, SIPA1L1, SIPA1L2, SIPA1L3, SIRT1, SKIC2, SKIC8, SKP1, SLAIN1, SLAIN2, SLC16A1, SLC25A1, SLC25A10, SLC25A13, SLC25A22, SLC25A3, SLC25A31, SLC25A5, SLC25A6, SLC4A1AP, SLC9C1, SLFN11, SLIT2, SLTM, SLX9, SMARCA4, SMARCA5, SMARCC1, SMARCC2, SMARCE1, SMC1A, SMC2, SMC4, SMCHD1, SMG6, SMN1, SMN2, SMTN, SMU1, SMURF2, SMYD5, SNRNP200, SNRNP40, SNRNP70, SNRPB, SNRPB2, SNRPD1, SNRPD2, SNRPD3, SNRPN, SNU13, SNW1, SNX8, SON, SP8, SPAG5, SPATS2, SPATS2L, SPDL1, SPIN1, SPINDOC, SPOUT1, SPRR2G, SPTAN1, SPTBN1, SPTY2D1, SQSTM1, SRP14, SRP9, SRPK1, SRPK2, SRPRA, SRRM1, SRRM2, SRRT, SRSF1, SRSF10, SRSF2, SRSF3, SRSF4, SRSF5, SRSF6, SRSF7, SRSF9, SSB, SSBP1, STARD5, STAU1, STAU2, STIP1, STK38, STK38L, STRADA, STRAP, STRBP, STRN3, STRN4, SUB1, SUDS3, SUGP2, SUPT4H1, SUPT5H, SUPT6H, SURF6, SUZ12, SYNCRIP, SYNE1, SYNE2, SYNRG, SYT6, TAB1, TAB2, TAB3, TACC3, TADA3, TAF10, TAF15, TAF4, TAF6L, TAF9B, TAGAP, TANC1, TARDBP, TBC1D10B, TBC1D4, TBCD, TBL2, TBL3, TCAF1, TCEAL1, TCF25, TCOF1, TCP1, TECR, TENT4B, TERF2, TET2, TEX11, THAP11, THOC1, THOC2, THOC3, THRAP3, THUMPD3, TICRR, TJP1, TJP2, TM4SF4, TMA16, TMCO1, TMEM165, TMOD3, TMPO, TNRC6B, TOE1, TOGARAM1, TOP1, TOP1MT, TOP3B, TP53, TP53BP1, TPM3, TPM4, TPX2, TRA2A, TRA2B, TRAFD1, TRIM25, TRIM26, TRIM28, TRIM56, TRIP12, TRIR, TRMT1, TRMT10C, TRMT1L, TRMT2A, TRRAP, TSLIG3A, TSR1, TSSC4, TTK, TTN, TUBA1A, TUBA4A, TUBA8, TUBB, TUBB4B, TUT7, TXN, TXNDC12, TXNDC5, TXNL4A, TXNRD1, TXNRD3, TYSND1, U2AF1, U2AF2, U2SURP, UBA1, UBA52, UBAP2L, UBE2O, UBE4A, UBR5, UBXN7, UGGT1, UIMC1, UPF1, UPF3B, UQCRH, URB1, URB2, URI1, USP10, USP11, USP15, USP34, USP39, USP4, USP7, USP9X, UTP11, UTP14A, UTP18, UTP25, VAPA, VARS1, VCP, VIM, VIPAS39, VRK2, VWF, WAPL, WDR12, WDR26, WDR33, WDR36, WDR43, WDR46, WDR5, WDR6, WDR76, WDR77, WDR81, WDR91, WIZ, WRN, WRNIP1, WTAP, XAB2, XIAP, XRCC1, XRCC5, XRCC6, XRN2, YBX1, YBX3, YLPM1, YPEL5, YTHDC1, YTHDC2, YTHDF2, YWHAB, YWHAE, YWHAG, YWHAQ, YWHAZ, ZAR1L, ZBTB1, ZBTB21, ZBTB24, ZC3H11A, ZC3H13, ZC3H15, ZC3H18, ZC3H4, ZC3H7B, ZC3H8, ZC3HAV1, ZCCHC2, ZCCHC3, ZCCHC8, ZCCHC9, ZDBF2, ZFC3H1, ZFP37, ZFP91, ZFR, ZMYM1, ZMYM2, ZMYND8, ZNF117, ZNF264, ZNF275, ZNF292, ZNF326, ZNF346, ZNF428, ZNF460, ZNF461, ZNF543, ZNF579, ZNF587, ZNF592, ZNF593, ZNF629, ZNF638, ZNF668, ZNF724, ZNF730, ZNF765, ZNF768, ZNF787, ZNF813, ZNRD2, ZRANB2, ZSWIM8
